Gene lists read by software from the paper's tables and supplementary files (Rummagene). Names were converted to human gene symbols, whatever the organism studied; row order is not kept.

Genes (11): PCCA ACSF3 ACADVL OTC MCCC1 BCKDHA MMUT BCKDHB CPS1 SLC25A13 PCCB
Column: fgene-15-1395988.nxml-TABLE_3-Gene

Paper: PMC11165094
